Paper: PMC7822869
Gene lists read by software from the paper's tables and supplementary files (Rummagene). Names were converted to human gene symbols, whatever the organism studied; row order is not kept.

Column: 41398_2020_Article_1159.nxml--Gene_symbol
Caption: Gene enrichment ratio was performed for all 1**3**  Shift in gene expression ratios between synaptic vs. total fractions in MDD subjectsAC010531.1AC068987.1AC092835.1ACAD11ACTL6AANKRD20A2AP000350.4APOL4ARHGAP24ATP10BBBS4BCL7BC14orf119CACNB3CAPN3CDIP1CDK5R2CREMCRISPLD1CEP85CNDP2CWC25CX3CL1CYP46A1DAXXDDX3YDIABLODNAH9DPH2EFCAB11EHD1ENDOUFAM212AFAM219AFAM78AFBXL18FCF1FGD1GADD45AGALK2GALNT4GDI1GPIHBP1GSG1LGUCA1BHAUS7HSPA2IGSF21IMMTINPP1JMJD4KIAA0040KLHL20KRBA2LACTB2LIMK1LLGL2LRP2LSM1MAP2K2MOGMSH6MTA3MTO1NDE1ODC1OSMRPARP12PCCBPHLDA2PLSCR1PM20D2POPDC3PPARAPPIEPPP1R18PSENENPTP4A3RBBP4RFT1RGS16RHOQRILPL2RIPK1RNASE4RNF214RPL6S100PBPSCO2SEC13SEMA6ASH3BP4SHC4SLC39A7SMKR1SMNDC1SPAG1STUMSUSD3SYPL2TAF6TAF6LTBC1D3TMEM138TMEM230TMEM250TNFSF13TRAPPC5TRIM16TULP3TVP23C-CDRT4TXNIPU2AF1L5ZC3H12AZNF229ZNF334ZNF610ZNF823ZNF84
Genes (114): ACAD11, ACTL6A, APOL4, ARHGAP24, ATP10B, BBS4, BCL7B, C14orf119, CACNB3, CAPN3, CDIP1, CDK5R2, CEP85, CNDP2, CREM, CRISPLD1, CWC25, CX3CL1, CYP46A1, DAXX, DDX3Y, DIABLO, DNAH9, DPH2, EFCAB11, EHD1, ENDOU, FAM219A, FAM78A, FBXL18, FCF1, FGD1, GADD45A, GALK2, GALNT4, GDI1, GPIHBP1, GSG1L, GUCA1B, HAUS7, HSPA2, IGSF21, IMMT, INKA1, INPP1, JMJD4, KIAA0040, KLHL20, KRABD2, LACTB2, LIMK1, LLGL2, LOC102724594, LRP2, LSM1, MAP2K2, MOG, MSH6, MTA3, MTO1, NDE1, ODC1, OSMR, PARP12, PCCB, PHLDA2, PLSCR1, PM20D2, POPDC3, PPARA, PPIE, PPP1R18, PSENEN, PTP4A3, RBBP4, RFT1, RGS16, RHOQ, RILPL2, RIPK1, RNASE4, RNF214, RPL6, S100PBP, SCO2, SEC13, SEMA6A, SH3BP4, SHC4, SLC39A7, SMKR1, SMNDC1, SPAG1, STUM, SUSD3, SYPL2, TAF6, TAF6L, TBC1D3, TMEM138, TMEM230, TMEM250, TNFSF13, TRAPPC5, TRIM16, TULP3, TVP23C-CDRT4, TXNIP, ZC3H12A, ZNF229, ZNF334, ZNF610, ZNF823, ZNF84
